Gene lists read by software from the paper's tables and supplementary files (Rummagene). Names were converted to human gene symbols, whatever the organism studied; row order is not kept.

Genes (18): LOXL2 SLC25A3 SCO2 SOD1 ATP7A COX17 PDK1 SCO1 TYR DBH CCS PDE3B CP ATP7B ATOX1 VEGFA COA6 COX11
Column: v1.xml-Table_1-Gene

Paper: PMC8810673
